Paper: PMC8001832
Source: Rummagene, which extracts columns of genes from supplementary tables. Genes are given as human symbols even where the study used another organism, and not in the table's order.

Column: foods-10-00565.nxml--Unnamed_0
Caption: of anthocyanins between the barley fractions showed fractions F1 and F2 as the highest (**Table 6**)  Anthocyanins contents (µg/g) in barley pearling fractionsHindukuschF1F2F3F4F5F6F7SED
Genes (5): ATP5PF, F2, F3, F5, F7
